Gene lists read by software from the paper's tables and supplementary files (Rummagene). Names were converted to human gene symbols, whatever the organism studied; row order is not kept.

Genes (13): ACTR10 ARFRP1 DCTN1 DCTN2 DCTN4 DCTN5 DCTN6 PAK1 PAK2 PAK3 PAK4 PAK5 PAK6
Column: 12276_2020_406_MOESM1_ESM.docx-0-Gene
Caption: the β-actin level. All primer sets for real-time PCR are listed in Supplementary Table **1**  Supplementary Information

Paper: PMC7156411
